Paper: PMC4654986
Gene lists read by software from the paper's tables and supplementary files (Rummagene). Names were converted to human gene symbols, whatever the organism studied; row order is not kept.

Column: v1.xml-Table_1-Genes
Genes (13): APC COL3A1 MEN1 MUTYH NF2 PTEN RB1 RET RYR2 STK11 TP53 VHL WT1
